Source: Rummagene, which extracts columns of genes from supplementary tables. Genes are given as human symbols even where the study used another organism, and not in the table's order.

Genes (16): KIT, EGFR, HRAS, ESR1, GNAS, ALK, ERBB2, BRAF, GNAQ, IDH2, AKT1, DDR2, GNA11, CTNNB1, AR, IDH1
Column: main.nxml--Gene
Caption: for the genes and loci included in the cancer gene panel as listed in **Table 1**  Hotspot Panel: CG001v4.0_Hotspot _Manifest_Panel4.0.6_20181106.tsv.Neg-Negative.Pos-PositiveKRASMAP2K2METNRASPDGFRAPIK3CAPOLEPTCH1PTENRETROS1SMOTP53

Genes (13): TP53, POLE, RET, MAP2K2, MET, KRAS, PDGFRA, SMO, PIK3CA, NRAS, PTCH1, PTEN, ROS1
Column: main.nxml--Gene_1

Paper: PMC9589011
